Paper: PMC8275587
Gene lists read by software from the paper's tables and supplementary files (Rummagene). Names were converted to human gene symbols, whatever the organism studied; row order is not kept.

Column: 41467_2021_24545_MOESM4_ESM.xlsx-Combined_Data-Target_class; 41467_2021_24545_MOESM3_ESM.xlsx-Sheet1-Target_Class
Caption: of the three mapped categories namely: Negative (no effect, DMSO-like), Positive (reduced branching structures, miR-**2**)  Supplementary Data 2
Genes (5): HDAC9, HNMT, NR3C2, PRMT1, TMPRSS11D
